Source: Rummagene, which extracts columns of genes from supplementary tables. Genes are given as human symbols even where the study used another organism, and not in the table's order.

Genes (10): MYC, COL2A1, SOX9, BGLAP, SOX2, ALPL, NANOG, FABP4, BMP2, LPL
Column: thnov15p0850s1.pdf-10-Unnamed_1

Paper: PMC11700866
